Gene lists read by software from the paper's tables and supplementary files (Rummagene). Names were converted to human gene symbols, whatever the organism studied; row order is not kept.

Genes (5): KRT40 KRT16 KRT32 KRT24 KRT4
Column: v319.xml-Table_1-Oligolysine; v319.xml-Table_2-Oligolysine

Paper: PMC11056285
